Paper: PMC9395324
Gene lists read by software from the paper's tables and supplementary files (Rummagene). Names were converted to human gene symbols, whatever the organism studied; row order is not kept.

Column: massspectrometry-11-1-A0103.nxml--CDG_type
Caption: analysis. For reference, the data for the genetically diagnosed CDG patients are presented in **Table 1**  Table 1. The b/a and x/a ratios (%) as markers of site-occupancy and sialylation, respectively, of genetically diagnosed patientsPMM2ALG14SLC35A1SLC35A2PGM1MAN1B1
Genes (6): ALG14, MAN1B1, PGM1, PMM2, SLC35A1, SLC35A2
